Paper: PMC5874767
Source: Rummagene, which extracts columns of genes from supplementary tables. Genes are given as human symbols even where the study used another organism, and not in the table's order.

Column: proteomes-06-00008.nxml--Marker
Caption: to sorting, cells were stained with a single 8-color combination of monoclonal antibodies—CD3/CD14/CD16/CD19/CD33/CD45/CD56/HLA-DR—(for details, **Table 1**)  Immunophenotypic markers used for the identification and isolation of both classical CD14high/CD16− and non-classical CD16high/CD14−/low monocyte subsetsCD3CD14CD16CD19CD33CD45CD56HLA-DR
Genes (5): CD14, CD19, CD33, NCAM1, PTPRC
